Paper: PMC10131295
Gene lists read by software from the paper's tables and supplementary files (Rummagene). Names were converted to human gene symbols, whatever the organism studied; row order is not kept.

Column: CTM2-13-e1235-s005.doc-0-Transcriptional_regulators_essential_for_NB_progression; CTM2-13-e1235-s005.doc-0-Survival_significance_of_18_transcriptional_regulators_1
Caption: months, MYCN amplification, advanced INSS stage and high risk in 249 NB cases (Table **S1**)  Supporting Information  Click here for additional data file
Genes (18): BRCA1, CEBPG, CNBP, E2F1, E2F3, E2F8, ELK1, GATAD2A, HMGB2, MYBL2, NPM1, RCOR2, SCML1, TCF3, TONSL, UBN1, UHRF1, ZNF367

Column: CTM2-13-e1235-s005.doc-0-Transcriptional_regulators_essential_for_NB_progression_2
Caption: months, MYCN amplification, advanced INSS stage and high risk in 249 NB cases (Table **S1**)  Supporting Information  Click here for additional data file
Genes (80): AATF, ABT1, ACTL6A, AIP, ALX1, APEX1, ASCL1, ATF4, ATF5, BARX1, BRCA1, C1QBP, CCNE1, CDK7, CEBPG, CEBPZ, CHCHD3, CITED1, CNBP, CNOT7, CREB3L4, CTBP1, CTCFL, DAXX, DBP, DDN, DDX1, DDX54, DLX3, DLX5, DLX6, DUX4, E2F1, E2F3, E2F6, E2F8, EBF3, ECD, EDF1, ELK1, EN1, ENO1, ESRRA, ESRRB, ETV4, FERD3L, FEV, FOXI3, FOXK2, FOXM1, GATAD2A, GMEB2, GMNN, GSC, GTF2A2, GTF2F1, GTF3C3, HES6, HIF3A, HMBOX1, HMGA1, HMGB2, HNRNPAB, HNRNPK, HOXD10, HOXD13, HOXD8, HOXD9, KIAA1958, KLF1, KLF15, KLF16, LHX3, MED12, MED26, MED27, MED6, MED7, MESP1, NOCT

Column: CTM2-13-e1235-s005.doc-0-Transcriptional_regulators_essential_for_NB_progression_3
Caption: months, MYCN amplification, advanced INSS stage and high risk in 249 NB cases (Table **S1**)  Supporting Information  Click here for additional data file
Genes (80): MESP2, MGA, MTA2, MXD3, MYBL1, MYBL2, MYCN, MYNN, MYPOP, NEUROD1, NFATC3, NFIB, NFXL1, NFYA, NFYB, NHLH2, NKRF, NKX6-2, NME2, NPM1, NR6A1, NUCKS1, PA2G4, PARP1, PCGF6, PFDN5, PHB1, PHF21B, PHF5A, PHF6, PIAS2, PIR, PITX1, PKN1, POU5F1B, POU6F2, PQBP1, PRDM5, PRMT5, PRPF6, PRRX2, PTTG1, RAN, RAX2, RBM14, RCOR2, REXO4, RFXANK, RLIM, RNF4, RRN3, SAP30, SCAND1, SCML1, SCML2, SCRT2, SETD3, SF1, SFR1, SIAH2, SIX2, SLC30A9, SMARCD2, SNW1, SOHLH2, SOX12, SPZ1, SRF, SRSF2, SS18L2, TAF1, TAF10, TAF6L, TAF7, TAF7L, TBL1X, TBX4, TBX6, TCF3, THAP12

Column: CTM2-13-e1235-s005.doc-0-Transcriptional_regulators_essential_for_NB_progression_4
Caption: months, MYCN amplification, advanced INSS stage and high risk in 249 NB cases (Table **S1**)  Supporting Information  Click here for additional data file
Genes (69): TEAD4, TFAM, TFAP2D, TFAP4, TFB2M, TGIF2, THAP11, TLX2, TONSL, TP53, TRIM28, TRIP13, TTF1, TWIST1, UBN1, UHRF1, USP16, VAX2, VSX1, WDR77, WT1, WWC1, YEATS4, YY1, ZBED5, ZBED6, ZBTB25, ZFP82, ZIC2, ZNF121, ZNF132, ZNF135, ZNF138, ZNF146, ZNF157, ZNF16, ZNF174, ZNF219, ZNF227, ZNF239, ZNF24, ZNF256, ZNF26, ZNF263, ZNF302, ZNF367, ZNF420, ZNF45, ZNF496, ZNF543, ZNF567, ZNF572, ZNF573, ZNF578, ZNF585A, ZNF595, ZNF605, ZNF607, ZNF621, ZNF630, ZNF639, ZNF668, ZNF717, ZNF750, ZNF808, ZNF829, ZNF880, ZNF90, ZNF93

Column: CTM2-13-e1235-s005.doc-0-Survival_significance_of_18_transcriptional_regulators
Caption: months, MYCN amplification, advanced INSS stage and high risk in 249 NB cases (Table **S1**)  Supporting Information  Click here for additional data file
Genes (14): BRCA1, CNBP, E2F1, E2F3, E2F8, ELK1, GATAD2A, HMGB2, MYBL2, NPM1, RCOR2, TCF3, TONSL, UHRF1

Column: CTM2-13-e1235-s005.doc-0-Survival_significance_of_18_transcriptional_regulators_2
Caption: months, MYCN amplification, advanced INSS stage and high risk in 249 NB cases (Table **S1**)  Supporting Information  Click here for additional data file
Genes (10): CNBP, E2F1, E2F3, E2F8, ELK1, MYBL2, NPM1, RCOR2, SCML1, UHRF1

Column: CTM2-13-e1235-s005.doc-0-Survival_significance_of_18_transcriptional_regulators_4
Caption: months, MYCN amplification, advanced INSS stage and high risk in 249 NB cases (Table **S1**)  Supporting Information  Click here for additional data file
Genes (14): BRCA1, CNBP, E2F1, E2F3, E2F8, GATAD2A, HMGB2, MYBL2, NPM1, RCOR2, TCF3, TONSL, UHRF1, ZNF367

Column: CTM2-13-e1235-s006.xls-Up-_and_down-regulated_genes-Table_S5_Differentially_expressed_genes_in_RNA-seq_assay
Caption: to significant expression alteration of 3524 genes in IMR‐32 cells (Figure 5A and Table **S5**)  Supporting Information  Click here for additional data file
Genes (531): A4GALT, AAMDC, AASS, ABCA2, ABCB1, ABCC5, ABCG2, ABHD11, ABHD2, ABL2, ABR, ABTB1, ACACA, ACACB, ACADSB, ACAP2, ACBD5, ACBD7, ACCS, ACKR3, ACKR4, ACTL8, ACVR2B, ADAM11, ADAM22, ADAM33, ADAMTS10, ADAMTS16, ADAMTS6, ADAMTS8, ADAMTSL4, ADAP2, ADAT3, ADCY5, ADCY6, ADD3, ADGRB2, ADGRG1, ADGRL1, ADGRV1, ADHFE1, ADIRF, ADRM1, ADSS1, AFF4, AGA, AGAP2, AGL, AGPAT4, AHI1, AHNAK, AHNAK2, AHSA1, AKAP11, AKAP12, AKAP13, AKAP9, AKR1C3, AKT3, ALDH16A1, ALDH6A1, ALDOC, ALG1, ALG10B, ALG11, ALMS1, ALPK3, ALS2, ALS2CL, ALX1, ALYREF, AMDHD1, AMH, AMIGO3, AMOTL1, ANG, ANGPTL2, ANK3, ANKAR, ANKDD1A, ANKIB1, ANKRA2, ANKRD1, ANKRD11, ANKRD12, ANKRD17, ANKRD18A, ANKRD26, ANKRD36, ANKRD36B, ANKRD36C, ANKRD44, ANKRD61, ANO6, ANO7, ANO9, ANXA2R, ANXA8, ANXA8L1, ANXA9, AOC2, AOC3, APAF1, APC, APLN, APLP1, APLP2, APRT, AQP7, ARAP2, ARAP3, ARFGEF1, ARFGEF3, ARHGAP11B, ARHGAP20, ARHGAP22, ARHGAP26, ARHGAP30, ARHGAP31, ARHGAP33, ARHGAP42, ARHGAP5, ARHGDIA, ARHGEF10, ARHGEF12, ARHGEF25, ARHGEF3, ARHGEF37, ARHGEF40, ARHGEF6, ARID3A, ARID4A, ARID5B, ARL10, ARL15, ARL17A, ARLN, ARMC2, ARMC6, ARMH1, ARMH4, ARNT, ASAH2B, ASAP3, ASB14, ASB3, ASH1L, ASNS, ASPG, ASPM, ASXL2, ATAD2, ATAD3A, ATAD3B, ATF4, ATG14, ATG2B, ATM, ATOH8, ATP10D, ATP11B, ATP2A3, ATP2B4, ATP2C2, ATP7A, ATP8A1, ATP8B1, ATP8B2, ATP9B, ATRX, ATXN1, AUP1, AVIL, AXIN2, B3GNT3, B3GNT9, B4GALNT2, BACE2, BAG3, BAIAP3, BAK1, BANF1, BATF3, BAZ2A, BAZ2B, BBC3, BBOF1, BBS10, BBS12, BBX, BCAN, BCAR3, BCAS4, BCKDHA, BCL2L15, BDH2, BDKRB2, BDNF, BDP1, BEND3, BIRC3, BIRC6, BKGD, BLOC1S4, BMF, BMPR2, BNIP3, BNIP3L, BOD1, BOD1L1, BPTF, BRAT1, BRCA2, BRIP1, BRWD1, BRWD3, BSN, BSND, BTAF1, BTBD19, BTBD8, BTG2, BTN2A2, BTN3A1, BTN3A3, BUB1B-PAK6, BYSL, C11orf65, C11orf71, C12orf76, C14orf180, C15orf62, C17orf58, C1GALT1C1, C1QBP, C1QTNF1, C1RL, C1S, C1orf116, C1orf122, C1orf159, C1orf167, C21orf58, C22orf15, C2CD4C, C2orf15, C2orf42, C3orf52, C5, C6orf163, C8orf44-SGK3, CA11, CA9, CACNA1D, CACNA1H, CACNA2D1, CACNG8, CADM1, CALCOCO1, CALCOCO2, CALD1, CAMK1D, CAMK2N1, CAMSAP3, CAPN5, CAPRIN2, CARD9, CARF, CARMIL2, CARNS1, CASP8AP2, CATSPER2, CBARP, CBFB, CBL, CBX5, CCDC14, CCDC144A, CCDC15, CCDC180, CCDC183, CCDC186, CCDC187, CCDC191, CCDC33, CCDC39, CCDC71, CCDC71L, CCDC78, CCDC80, CCDC82, CCDC85B, CCDC86, CCDC88A, CCDC9B, CCL2, CCN1, CCN2, CCND1, CCNG2, CCNYL1, CCR10, CD109, CD19, CD274, CD2AP, CD82, CDA, CDC25A, CDC42BPA, CDC42BPB, CDC42BPG, CDH13, CDH3, CDHR5, CDK18, CDK19, CDKL1, CDKL5, CDKN1A, CDKN1C, CDKN2B, CDON, CDSN, CEBPA, CEBPG, CEL, CELSR2, CENPE, CENPF, CENPI, CEP112, CEP126, CEP128, CEP162, CEP170, CEP192, CEP250, CEP290, CEP295, CEP295NL, CEP350, CEP44, CEP57L1, CEP85L, CERS1, CERS4, CES3, CFAP126, CFAP206, CFAP210, CFAP44, CFAP45, CFAP69, CFAP74, CFAP96, CFB, CFD, CGA, CGN, CHADL, CHCHD10, CHD2, CHD5, CHD6, CHD7, CHD9, CHFR, CHN2, CHST11, CHST14, CHST15, CHST2, CHST7, CIT, CKAP5, CKMT1B, CLASP1, CLASP2, CLCN3, CLCNKA, CLCNKB, CLDN1, CLDN18, CLDN7, CLEC2B, CLEC2D, CLHC1, CLIP1, CLIP2, CLIP3, CLK1, CLMB, CLN6, CLOCK, CLU, CMTM7, CMYA5, CNBP, CNFN, CNGB1, CNOT1, CNTLN, CNTNAP3, CNTRL, COL12A1, COL15A1, COL17A1, COL4A1, COL4A2, COL4A3, COL4A4, COL4A5, COL4A6, COL5A1, COL7A1, COMP, COPRS, COQ10A, CORO6, COTL1, CPA4, CPAMD8, CPLANE1, CPLX1, CPM, CPSF4L, CRABP2, CRB2, CRB3, CREBRF, CREG2, CREM, CRHR1, CRISPLD2, CRTC3, CRYAB, CRYBG3, CSPG4, CSRP1, CT45A1, CT45A5, CTAGE8, CTBS, CTSB, CTSC, CTSV, CTTNBP2NL, CUL9, CUX1, CXCR4, CXXC4, CYB5D2, CYB5R5, CYBRD1, CYLD, CYP24A1, CYP26B1, CYP27C1, CYP2U1, CYP3A5, CYTH1, DAAM1, DACH1, DAPK1, DCAF15, DCN, DCST1, DCST2, DCTPP1, DDAH1, DDIT3, DDX17, DDX28, DDX39A, DDX46, DDX56, DDX60, DEGS2, DENND1B, DENND1C, DENND3, DENND4A, DENND4C, DENND6B, DEPDC4, DEPDC5, DEPTOR, DGKA, DGKH, DHRS12, DHRS13, DHTKD1, DHX34, DICER1, DIDO1, DIP2B, DISP1, DKK1, DLG2, DLG4, DLL3, DMXL1, DMXL2, DNAAF19, DNAH7, DNAJB14, EPOP, FAM174C, INTS15, JHY, KCTD13, KNL1, MAB21L4, MARCOL, MICOS13, NICOL1, NPY4R2, ODAD3, PAXX, REDIC1, SAMTOR, SLC6A16, SMIM29, SNX2, SPATA32, SPATA9, TEDC2, TEKTIP1, TOP6BL, UQCC4

Column: CTM2-13-e1235-s006.xls-Up-_and_down-regulated_genes-Unnamed_4
Caption: to significant expression alteration of 3524 genes in IMR‐32 cells (Figure 5A and Table **S5**)  Supporting Information  Click here for additional data file
Genes (663): AFDN, ATOSB, BICRAL, BLTP1, BRD10, C2orf92, CASTOR2, CCNQ, CILK1, CIMIP2A, CMKLR2, CRACD, CSKMT, DIPK1A, DNAJC10, DNAJC13, DNAJC18, DNHD1, DNM3, DNMT3A, DOC2A, DOCK1, DOCK11, DOCK3, DOCK4, DOCK8, DOCK9, DOHH, DOK1, DOK3, DOK7, DOP1A, DOP1B, DPH2, DPYD, DRC10, DRGX, DSC3, DSEL, DSP, DST, DUS1L, DUSP1, DUSP12, DUSP2, DUSP23, DUSP4, DUSP5, DUSP6, DYNC1H1, DYNC2H1, DZIP3, E2F4, EBLN2, EBNA1BP2, ECE1, ECE2, ECSIT, EDAR, EDIL3, EDN1, EDN2, EEA1, EEF1AKMT1, EEF2K, EEF2KMT, EFCAB10, EFCAB5, EFEMP1, EFEMP2, EFHC1, EFNA3, EGFLAM, EGFR, EGLN3, EGR1, EHBP1L1, EID3, EIF2AK3, EIF2S3B, EIF5A, EIF5AL1, ELF3, ELL2, ELMOD3, ELOVL6, ELOVL7, ELP6, EML1, EML6, EMP3, ENAH, ENDOG, ENG, ENKUR, ENO2, ENPP1, ENTPD1, ENTPD2, EP400, EPB41, EPB41L2, EPB41L3, EPHA5, EPHA7, EPPK1, EPS8L3, ERBB3, ERC1, ERCC6, ERCC6L2, ERICH6B, ERN2, ERV3-1, ERVMER34-1, ESPNL, ESRRA, ESYT2, ETFRF1, ETV1, ETV4, ETV5, EVC, EVI5, EVPLL, EXOSC4, EXOSC5, EYA3, F11R, FABP3, FABP5, FAM110A, FAM110C, FAM111A, FAM114A1, FAM124A, FAM13A, FAM13C, FAM151A, FAM151B, FAM167B, FAM168A, FAM184B, FAM209A, FAM229A, FAM229B, FAM47E, FAM50B, FAM86B1, FAM89A, FANCB, FANK1, FARP2, FAT1, FAT4, FBN1, FBN2, FBXL18, FBXL2, FBXL4, FBXO16, FBXO2, FBXO25, FBXO32, FCMR, FDX2, FER, FGD4, FGF11, FGFBP1, FGFR2, FHIP1A, FHL3, FIG4, FJX1, FKBP4, FKRP, FKTN, FLNB, FLVCR2, FMO5, FN1, FNBP1, FNBP1L, FNDC3B, FOSL1, FOXH1, FOXL2NB, FOXN1, FOXN2, FOXN3, FOXO4, FOXO6, FOXP1, FOXQ1, FPGT, FPGT-TNNI3K, FRK, FRMD3, FRMD4A, FRMD4B, FRMD5, FSIP1, FSIP2, FUOM, FUT1, FXN, FYCO1, FZD8, GAB1, GAB2, GABRA3, GABRE, GAL, GALK1, GALNT13, GALNT3, GAR1, GARNL3, GARRE1, GAS1, GAS2L3, GAS6, GBE1, GCAT, GCC2, GCSAM, GDF15, GDPD5, GEMIN7, GFI1, GFPT2, GGCX, GINS3, GLCE, GLS2, GLUD2, GMPR, GNAO1, GNG12, GNG13, GNG4, GNG7, GNL2, GOLGA1, GOLGA4, GOLGA6L10, GOLGA6L2, GOLGA6L4, GOLGA6L7, GOLGA6L9, GOLGA8A, GOLGA8B, GOLGA8N, GOLGA8O, GOLGA8Q, GOLGA8R, GOLGB1, GP1BA, GPATCH2L, GPATCH4, GPD1, GPR146, GPR153, GPR155, GPR161, GPR17, GPR173, GPR20, GPR3, GPR37, GPR39, GPRASP2, GPRC5C, GRAMD4, GRB7, GREB1, GREB1L, GRIN1, GRIN2C, GRK3, GSDMB, GSTA4, GUCY1A2, GULP1, GXYLT2, H2AC18, H2AC6, H2AX, H2BC12, H2BC26, H3C10, H4C16, H4C8, HACD4, HAP1, HAUS7, HCRTR1, HDAC11, HDAC9, HDHD3, HEATR5A, HEATR5B, HEBP2, HECTD1, HECTD4, HECW2, HELZ, HELZ2, HERC1, HERC2, HES4, HES7, HEXB, HGH1, HIP1, HIVEP2, HM13, HMBOX1, HMCN1, HMOX1, HNF4A, HNF4G, HOOK3, HORMAD1, HOXB3, HOXB6, HOXC11, HOXC13, HOXC6, HOXC8, HPCA, HPS6, HRH1, HS6ST3, HSD17B6, HSF2BP, HSPA8, HSPG2, HTT, HUWE1, HYPK, ICAM3, ICE1, ID1, IER3, IFI27, IFI6, IFIH1, IFITM1, IFT140, IFT172, IFT80, IFT81, IGF1, IGSF1, IGSF3, IGSF9B, IL11RA, IL15RA, IL17REL, IL3RA, IMP4, INCA1, INKA2, INPP5J, INSIG2, INTS5, IPO4, IPO9, IQCH, IQCN, IRAK1BP1, IRX5, ITGA1, ITGA5, ITGAV, ITPR1, ITPR2, ITPR3, ITSN1, ITSN2, JAG1, JAK1, JAK3, JAKMIP3, JAM3, JMJD1C, JMJD4, JPH3, JRKL, JUN, KALRN, KANK2, KANTR, KAT2B, KAT6A, KAT6B, KATNAL1, KATNIP, KBTBD3, KCND3, KCNJ12, KCNJ2, KCNK15, KCNRG, KCTD21, KDM4B, KDM4C, KDM5A, KDM6B, KDM7A, KIAA0232, KIAA0319L, KIAA0513, KIAA0753, KIAA0825, KIAA1217, KIAA1328, KIAA1671, KIAA1958, KIDINS220, KIF13A, KIF13B, KIF14, KIF16B, KIF1B, KIF20B, KIF21B, KIF26B, KIF27, KIF3A, KIF3C, KIFC2, KIFC3, KITLG, KIZ, KLC3, KLC4, KLF12, KLF13, KLF3, KLF7, KLHDC7A, KLHDC9, KLHL11, KLHL24, KLHL27, KLHL3, KLK1, KLRG1, KMT2A, KMT2C, KMT2D, KMT2E, KNTC1, KRABD2, KREMEN1, KRT16, KRT81, KSR1, KTN1, L3MBTL1, L3MBTL3, LAMA3, LAMB3, LAMC1, LANCL1, LANCL2, LARS1, LBH, LCA5L, LCN12, LCN15, LDHD, LDLRAD4, LENG1, LFNG, LGALS3BP, LGR6, LGSN, LHFPL5, LIMK2, LMBRD2, LMLN, LMO1, LMOD1, LOXL2, LRATD2, LRBA, LRFN3, LRFN4, LRP1, LRP4, LRRC1, LRRC2, LRRC34, LRRFIP1, LRRIQ3, LRRK2, LRRN2, LSM10, LSMEM2, LTB4R2, LTBP1, LTBP2, LTK, LUZP1, LUZP2, LXN, LY6D, LY6E, LY6K, LYAR, LYSMD2, LYST, MAB21L3, MACF1, MACROD2, MAFF, MAGI1, MAGI3, MAGIX, MAML2, MAN1A2, MANEAL, MAOB, MAP1A, MAP1B, MAP1LC3A, MAP2K3, MAP2K6, MAP3K7CL, MAP4K4, MAP7, MAPK11, MAPK8IP3, MARCHF6, MARS2, MAST3, MATK, MATN2, MBD5, MBOAT1, MBOAT2, MCMDC2, MCRS1, MCTP1, MCTP2, MDGA1, MED10, MED23, MEF2A, MEGF6, MEGF9, MEOX1, MFAP3, MFNG, MGAT4A, MGAT5, MGMT, MIB1, MICAL3, MIDEAS, MIMS2, MINAR1, MINDY1, MKI67, MKRN3, MLH3, MLLT11, MLST8, MLXIPL, MMD, MON2, MORN1, MPDU1, MPDZ, MPHOSPH6, MPHOSPH8, MPP1, MPV17L2, MRAP, MRAS, MRM1, MROH1, MRPL1, MRPL12, MRPL38, MRPL58, MRPS2, MRPS23, MRPS26, MRPS34, MRTFA, MRTO4, MSI2, MSMP, MSRB2, MST1, MSX1, MT1E, MT2A, MTCL1, MTFP1, MTHFR, MTLN, MTMR11, MTUS1, MTX2, MUC12, MUC16, MUC2, MUC5AC, MUC5B, MUC6, MVP, MXI1, MXRA8, MYCBP2, MYCL, MYDGF, MYEF2, MYEOV, MYH10, MYH8, MYH9, MYLK, MYO10, MYO16, MYO18A, MYO1A, MYO1G, MYO5A, MYO5C, MYO6, MYO9A, MYO9B, MYOF, MYOM1, MYORG, MYSM1, MYT1L, N4BP2, NAALAD2, NABP1, NAPRT, NATD1, NAV2, NIBAN1, PDK3, POFUT4, RESF1, RETREG1, SACK1B, SACK1G, SLC60A2, SLC61A1, SLC75A1, TLNRD1, TMEM131L, TMT1A, VIRMA

Column: CTM2-13-e1235-s006.xls-Up-_and_down-regulated_genes-Unnamed_12
Caption: to significant expression alteration of 3524 genes in IMR‐32 cells (Figure 5A and Table **S5**)  Supporting Information  Click here for additional data file
Genes (545): CEMIP2, CFAP251, CLTRN, DYNC2I1, ENTR1, ITPRID2, METTL27, MNMIP1, MTCL2, PACC1, RP9, RPF2, RPIA, RPP25, RPP40, RPS19BP1, RPS6KA3, RPS6KC1, RRP1, RRP12, RRP7A, RRP9, RRS1, RSF1, RSPH10B, RSPH3, RSPH9, RTN2, RYR1, RYR3, S100A1, S100A11, S100A3, SAC3D1, SAMD15, SAMD4A, SAMD5, SAMD9, SAMD9L, SAPCD2, SATB2, SATL1, SBF2, SCAI, SCAMP3, SCAPER, SCARA3, SCARB2, SCART1, SCIMP, SCLY, SCO2, SCUBE1, SCUBE3, SDF2L1, SDK1, SEC14L4, SECISBP2L, SEL1L, SEMA3C, SEMA4B, SEMA4G, SEMA6A, SENP7, SEPSECS, SEPTIN3, SERPINB8, SERPINE1, SERPINE2, SERTAD1, SERTAD4, SESTD1, SETBP1, SETX, SFMBT1, SFXN4, SGPL1, SGPP2, SGTB, SH2D2A, SH2D5, SH2D6, SH3BGRL2, SH3BP2, SH3PXD2A, SH3TC2, SH3YL1, SHANK3, SHB, SHC3, SHPRH, SIGMAR1, SIK2, SIPA1L1, SIX2, SKAP2, SKIC3, SLA2, SLC10A5, SLC12A2, SLC12A6, SLC16A4, SLC16A6, SLC17A5, SLC18A2, SLC19A1, SLC1A2, SLC1A5, SLC22A5, SLC25A25, SLC25A29, SLC25A33, SLC25A36, SLC25A38, SLC25A42, SLC25A51, SLC25A53, SLC27A1, SLC27A6, SLC29A4, SLC2A11, SLC2A13, SLC2A6, SLC30A4, SLC35B3, SLC35E2B, SLC35E4, SLC35G2, SLC38A5, SLC41A2, SLC43A3, SLC44A3, SLC5A10, SLC67A1, SLC6A14, SLC6A16, SLC6A17, SLC6A6, SLC6A7, SLC9A3, SLCO1C1, SLCO3A1, SLF1, SLITRK5, SMARCA1, SMC1A, SMC2, SMC4, SMC5, SMCO4, SMG1, SMIM14, SMPDL3A, SNAI1, SNED1, SNRNP200, SNRPD1, SNTB2, SNX13, SNX21, SNX22, SNX29, SNX30, SOCS2, SOCS3, SOCS7, SORBS1, SORBS2, SORCS2, SORL1, SORT1, SOS1, SOS2, SOX9, SP1, SP140L, SPACA6, SPACA9, SPAG9, SPATA2, SPATA2L, SPATA6L, SPATA7, SPDYA, SPDYE1, SPDYE2, SPDYE2B, SPDYE5, SPEN, SPHK1, SPICE1, SPINK13, SPMAP2, SPNS2, SPPL2B, SPRED1, SPRED2, SPRY1, SPRY2, SPRY3, SPTAN1, SPTBN5, SPX, SRA1, SRM, SRPRB, SRRM4, SSH2, STAG2, STAG3, STAMBPL1, STARD9, STAT2, STAT3, STAU2, STK40, STMN3, STON1, STON1-GTF2A1L, STOX2, STRIP2, STRN, STX17, STX7, SULF1, SULT1A2, SUPT3H, SURF2, SURF6, SUSD6, SV2B, SVBP, SVEP1, SYNE1, SYNE2, SYNJ1, SYNJ2, SYNJ2BP, SYNPO, SYNPO2, TACC1, TAOK1, TAPBPL, TBC1D12, TBC1D20, TBC1D32, TBC1D8B, TCAF2, TCEA2, TCEANC2, TCF4, TCF7, TCOF1, TCP11L1, TCP11L2, TCTN2, TENM2, TEP1, TERT, TESK2, TET2, TFEB, TGFBR3L, TGM1, TGM2, THAP2, THBS1, THOC6, THSD4, TIA1, TIGD5, TIMM10, TIMM22, TIMP3, TJP3, TLCD2, TLCD4, TLDC2, TLL1, TLN1, TLN2, TLR3, TLX3, TMEM106B, TMEM109, TMEM11, TMEM139, TMEM147, TMEM158, TMEM177, TMEM185A, TMEM201, TMEM255B, TMEM260, TMEM45A, TMEM51, TMEM63B, TMEM63C, TMEM64, TMEM80, TMF1, TMPPE, TMPRSS3, TMPRSS9, TMTC1, TNFRSF10C, TNFRSF12A, TNFRSF1B, TNFRSF21, TNNT1, TNRC6A, TNRC6B, TNS2, TOE1, TOMM40, TOP2A, TP53BP1, TP53INP2, TP73, TPPP, TPR, TPST1, TRAF3IP3, TRAK2, TRAM2, TRANK1, TRAPPC11, TRAPPC6B, TREX2, TRIB3, TRIM17, TRIM23, TRIM29, TRIM34, TRIM45, TRIM52, TRIM56, TRIM6, TRIM6-TRIM34, TRIM69, TRIO, TRIP11, TRIQK, TRMT61A, TRMU, TRPM2, TRPM3, TRPM4, TRPS1, TRRAP, TSACC, TSGA13, TSHZ1, TSHZ2, TSPAN4, TSPAN9, TSPYL4, TSR2, TSR3, TSSK3, TSSK4, TTBK2, TTC14, TTC16, TTC21B, TTC28, TTC3, TTC33, TTC39B, TTLL1, TTLL6, TTN, TTYH3, TUBA1B, TUBB2A, TUBB2B, TUBB4B, TUG1, TUT4, TUT7, TXNDC16, TXNRD2, UACA, UBE2S, UBN2, UBR4, UBXN4, UBXN7, UGGT1, ULBP1, ULBP3, ULK1, UMAD1, UNC13B, UNC5B, UPP1, UQCRFS1, USF3, USP31, USP32, USP34, USP35, USP40, USP48, USP49, USP50, USP51, USP53, UTRN, UVSSA, VAMP1, VAV3, VIT, VMAC, VPS13A, VPS13B, VPS13C, VPS13D, VPS41, VTN, VWA7, VWDE, WASHC1, WDPCP, WDR11, WDR27, WDR31, WDR38, WDR72, WDR74, WDR77, WDR88, WFDC1, WIPF1, WNK1, WNT5A, WNT9A, WRN, WSB1, WWC2, XAGE2, XIAP, XPC, XRN1, XXYLT1, XYLB, XYLT1, YDJC, YIF1A, YPEL2, YPEL3, YPEL5, YRDC, ZBED6, ZBED8, ZBTB37, ZC3H12D, ZC3H13, ZC3H6, ZC3HAV1L, ZCCHC24, ZDBF2, ZFC3H1, ZFHX3, ZFP3, ZFP69B, ZFPM1, ZFYVE1, ZG16B, ZGRF1, ZHX2, ZIC2, ZIC5, ZKSCAN1, ZMAT1, ZMAT3, ZNF106, ZNF112, ZNF114, ZNF117, ZNF141, ZNF160, ZNF189, ZNF19, ZNF20, ZNF221, ZNF239, ZNF277, ZNF292, ZNF300, ZNF318, ZNF362, ZNF385A, ZNF417, ZNF433, ZNF442, ZNF443, ZNF445, ZNF48, ZNF514, ZNF519, ZNF521, ZNF546, ZNF572, ZNF573, ZNF587, ZNF593, ZNF596, ZNF599, ZNF605, ZNF609, ZNF611, ZNF621, ZNF624, ZNF658, ZNF678, ZNF70, ZNF708, ZNF709, ZNF713, ZNF714, ZNF724, ZNF737, ZNF749, ZNF75D, ZNF76, ZNF765, ZNF774, ZNF780B, ZNF787, ZNF805, ZNF81, ZNF814, ZNF83, ZNF836, ZNF846, ZNF852, ZNF862, ZNF888, ZNF891, ZNF91, ZPR1, ZSCAN26, ZSCAN30, ZZEF1

Column: CTM2-13-e1235-s004.doc-1-Mock
Caption: CNBP expression served as an independent prognostic indicator in 498 (GSE62564) NB cases (Table **S3**)  Supporting Information  Click here for additional data file
Genes (62): ANPEP, APC, ARF4, ARPC4, BST2, CAAP1, CACNA2D1, CAD, CALU, CAMK2G, CAV2, CD44, CD55, CPNE4, CSNK1A1, CSNK1D, CYSRT1, DARS1, DHFR, DNTTIP1, DST, DVL3, ECD, EGFR, EIF3H, EIF4ENIF1, EPB41L1, ESPN, EVPL, FARP1, FLOT1, GLB1, GNB1, GNG12, GPRC5A, GRID2, HMGN1, INPP5K, IRS2, KPNB1, LACTB, LGALS8, LONP1, LRCH3, LRRC59, MACF1, MRPS21, MSH6, MUC13, MYO5A, MYO5C, NKD2, NT5E, NTPCR, NUP133, PALMD, PIMREG, PLEC, PLEKHA7, POLR2E, PPP3CA, PRDX6

Column: CTM2-13-e1235-s004.doc-1-Mock_1
Caption: CNBP expression served as an independent prognostic indicator in 498 (GSE62564) NB cases (Table **S3**)  Supporting Information  Click here for additional data file
Genes (24): ELOB, PTMA, RAI1, RBM15, RBM3, RCN2, RPAP3, RPLP1, RPN2, S100P, SCRIB, SERPINH1, SLC2A1, SMARCC2, SMC3, STOM, SYNM, TJP2, TOR4A, TRIM21, UNC45A, UQCRC2, USP6NL, XPNPEP3

Column: CTM2-13-e1235-s004.doc-1-CNBP
Caption: CNBP expression served as an independent prognostic indicator in 498 (GSE62564) NB cases (Table **S3**)  Supporting Information  Click here for additional data file
Genes (51): ABLIM1, ACTA1, ACTA2, ACTG1, ACTN1, ACTN4, ACTR2, ACTR3, ADAR, AFAP1, AHNAK, AIF1L, ALPI, ALPL, ANPEP, ANXA2, APC, ARF4, ARPC2, ASCC3, ATP2A2, AURKB, BANF1, BASP1, BCLAF1, BST2, CAAP1, CACNA2D1, CAD, CALU, CAMK2G, CAPZA2, CAPZB, CAV2, CCAR1, CD44, CD55, CD59, CDC42EP1, CKAP4, CLPX, COBL, CORO1C, CORO2A, CPSF7, CSNK1A1, CYSRT1, DAPK3, DARS1, DBN1, EIF4A3

Column: CTM2-13-e1235-s004.doc-1-CNBP_1
Caption: CNBP expression served as an independent prognostic indicator in 498 (GSE62564) NB cases (Table **S3**)  Supporting Information  Click here for additional data file
Genes (61): DDX6, DEF6, DHFR, DHX15, DHX36, DHX57, DNTTIP1, DSP, DST, DVL3, DYNC2H1, DYNLL1, ECD, EEF1A2, EEF2, EFHD1, EGFR, EIF2S2, EIF2S3B, EIF3H, EIF4ENIF1, EMD, EPB41L1, EPPK1, EVPL, EWSR1, FARP1, FLII, FLNA, FLNB, FLOT1, FN1, FOLR1, GAN, GLB1, GNAI2, GNAI3, GNAS, GNB1, GNB2, GNG12, GPRC5A, GRID2, GSN, H2AC12, H2AC21, H2BC11, H3C15, HMGA1, HMGN1, HRNR, HSPA5, HSPA8, HSPA9, HSPB1, IARS1, IMPDH2, MACROH2A1, PIMREG, SACK1B, SACK1G

Column: CTM2-13-e1235-s004.doc-1-CNBP_2
Caption: CNBP expression served as an independent prognostic indicator in 498 (GSE62564) NB cases (Table **S3**)  Supporting Information  Click here for additional data file
Genes (52): INA, INPP5K, IRS2, ITPR3, JUP, KIAA1671, KIF14, KPNB1, LACTB, LARP1, LENG9, LGALS1, LGALS8, LIMA1, LIMCH1, LMNA, LMNB1, LMNB2, LMO7, LONP1, LRCH3, LRRC59, LRRFIP2, LUZP1, MCM7, MICAL3, MISP, MRPL14, MRPS21, MTDH, MUC1, MUC13, MYBBP1A, MYCBP, MYH1, MYH4, MYH9, MYL6, MYL9, MYLK, MYO1B, MYO1C, MYO1E, MYO5A, MYO5C, MYO6, NCAM2, NES, NEXN, NKD2, NT5E, NTPCR

Column: CTM2-13-e1235-s004.doc-1-CNBP_3
Caption: CNBP expression served as an independent prognostic indicator in 498 (GSE62564) NB cases (Table **S3**)  Supporting Information  Click here for additional data file
Genes (59): CAVIN1, NUDT21, PACSIN3, PALMD, PDLIM7, PELO, PHF5A, PKP3, PKP4, PLEC, PLEKHA6, PLEKHA7, PLEKHG3, POLR2E, PPL, PPP1CA, PPP1CB, PPP1CC, PPP1R12A, PPP1R18, PRC1, PRDX6, PRKDC, PROSER2, PRPF19, PRPF8, RAE1, RAI1, RAI14, RBM15, RBM3, RCN2, RFC4, RNF40, RPAP3, RPL10A, RPL21, RPL34, RPL35A, RPL39, RPL5, RPL6, RPL7, RPLP0, RPLP1, RPLP2, RPN1, RPN2, RPS10, RPS5, S100A10, S100P, SAFB2, SCIN, SCRIB, SERPINH1, SF3B1, SF3B6, SIPA1

Column: CTM2-13-e1235-s004.doc-1-CNBP_4
Caption: CNBP expression served as an independent prognostic indicator in 498 (GSE62564) NB cases (Table **S3**)  Supporting Information  Click here for additional data file
Genes (64): AFG2B, ATP5MK, CNOT12, ELOB, ITPRID2, SIPA1L1, SKP1, SLC25A13, SLC25A3, SLC25A5, SLC25A6, SLC2A1, SMARCA4, SMARCC1, SMARCC2, SMC3, SNRNP200, SNRPF, SORBS2, SPECC1, SPTAN1, SPTBN1, SPTBN2, SRP9, SSBP1, SSRP1, STOM, STRBP, SVIL, SYNM, TBL2, TECR, THAP11, THRAP3, TJP1, TJP2, TMOD1, TMOD3, TMPO, TOP2A, TOR4A, TPM1, TPM2, TPM3, TPM4, TPRN, TRIM21, TRIM27, TRIOBP, TST, TUBA1B, TUBA1C, TUBB, TUBB2B, TUBB4B, TUBB6, TUBB8, TUFM, UACA, UNC45A, UQCRC2, USP6NL, VASP, VDAC2

Column: CTM2-13-e1235-s004.doc-1-CNBP_5
Caption: CNBP expression served as an independent prognostic indicator in 498 (GSE62564) NB cases (Table **S3**)  Supporting Information  Click here for additional data file
Genes (6): XPNPEP3, XRCC5, YWHAG, YWHAQ, YWHAZ, ZNF185
